Paper: PMC11323762
Source: Rummagene, which extracts columns of genes from supplementary tables. Genes are given as human symbols even where the study used another organism, and not in the table's order.

Column: ehp13356.s001.acco.pdf-4-Unit
Genes (14): CALCA, CXCL10, IL10, IL13, IL15, IL17A, IL2, IL3, IL4, IL5, IL6, IL7, IL9, LIF
